Source: Rummagene, which extracts columns of genes from supplementary tables. Genes are given as human symbols even where the study used another organism, and not in the table's order.

Genes (14): ACOT4 ARHGAP8 CHAF1B CPSF4 CPZ GATB HELLS KLF5 KRT71 MYO19 OSGEPL1 RAB3IP UPK3B WRAP53
Column: CTM2-15-e70422-s003.xlsx-Unique_protein_in_T_or_S-Symbol

Genes (1745): AAAS AARS1 AARS2 AASDHPPT AATF ABCD3 ABCE1 ABCF1 ABHD10 ABHD11 ABHD12 ABI1 ABRACL ACAD9 ACADM ACADVL ACIN1 ACLY ACO2 ACOT7 ACOT9 ACOX1 ACP1 ACP2 ACSL3 ACSL4 ACTA1 ACTL6A ACTN1 ACTN4 ACTR1A ACTR3 ADAM10 ADAM17 ADAM9 ADAR ADH5 ADNP ADPGK ADSS2 AFDN AFG3L2 AGK AGPS AGRN AHCTF1 AHCY AHNAK AHNAK2 AHSA1 AIFM1 AIMP1 AIMP2 AIP AK2 AK3 AK4 AKAP1 AKAP12 AKAP8 AKR1A1 AKR1B1 ALB ALCAM ALDH18A1 ALDH1B1 ALDH4A1 ALDH7A1 ALDH9A1 ALDOA ALDOC ALG1 ALG5 ALYREF ANP32A ANP32E ANXA11 ANXA2 ANXA4 ANXA5 ANXA7 AP1B1 AP1G1 AP2A1 AP2A2 AP2B1 AP3S1 APEH API5 APMAP APOE APOO APRT ARCN1 ARFGAP1 ARGLU1 ARHGAP1 ARHGDIA ARHGEF2 ARL1 ARL2 ARL6IP5 ARL8B ARMC1 ARMC8 ARPC1B ARPC2 ARPC3 ARPC4 ARPC5 ARPC5L ASH2L ASPH ATAD1 ATAD3A ATAD3B ATG3 ATG9A ATIC ATL2 ATL3 ATP13A1 ATP1A1 ATP1B3 ATP2A2 ATP2C1 ATP5F1A ATP5F1C ATP5F1D ATP5IF1 ATP5ME ATP5MF ATP5MG ATP5MK ATP5PB ATP5PD ATP5PF ATP6AP1 ATP6AP2 ATP6V0A1 ATP6V0D1 ATP6V1A ATP6V1B2 ATP6V1E1 ATXN2L B3GAT3 BAG6 BAIAP2 BANF1 BAZ1A BAZ1B BCAP31 BCAS2 BCKDHA BCL2L13 BCLAF1 BLVRA BMS1 BNIP1 BOP1 BRIX1 BSG BTF3L4 BUB3 BUD31 BYSL C11orf98 C19orf25 C1QBP CACYBP CAD CALD1 CALU CAND1 CANX CAPN1 CAPN2 CAPNS1 CAPRIN1 CAPZA1 CAPZA2 CAPZB CBX1 CBX3 CCAR1 CCAR2 CCDC124 CCDC47 CCDC51 CCDC86 CCT2 CCT3 CCT5 CCT6A CCT6B CCT7 CCT8 CD2BP2 CDC42 CDC50A CDC5L CDC73 CDK1 CDK5RAP3 CDKN2AIP CELF1 CEPT1 CERS2 CFL1 CHAF1B CHAMP1 CHCHD3 CHCHD6 CHD4 CHERP CHID1 CHLSN CHMP1A CHP1 CHRAC1 CHTOP CIP2A CIRBP CISD1 CISD2 CKAP4 CKAP5 CLCC1 CLIC4 CLINT1 CLIP1 CLNS1A CLPB CLPP CLPTM1 CLPX CLTA CLTB CLTC CMAS CMPK1 CNDP2 CNN2 CNOT1 CNOT12 CNP CNPY2 COA3 COIL COLGALT1 COMT COPA COPB1 COPB2 COPE COPG1 COPS4 COPS5 COPS8 COPZ1 CORO1B CORO1C COTL1 COX20 COX4I1 COX5A COX5B COX6C COX7A2 CPD CPOX CPSF1 CPSF2 CPSF3 CPSF4 CPSF6 CPSF7 CPT2 CRNKL1 CRTAP CRYZ CS CSE1L CSNK1A1 CSNK2A2 CSNK2B CSTB CSTF1 CSTF2 CSTF3 CTBP1 CTBP2 CTCF CTNNA1 CTNNBL1 CTNND1 CTPS1 CTR9 CTSA CTSB CTSC CTSD CTTN CUL1 CUTA CUX1 CWC15 CWC22 CYB5B CYB5R3 CYC1 CYCS CYFIP1 CYRIB DAG1 DAP3 DARS1 DARS2 DAZAP1 DBN1 DBNL DBT DCAF13 DCTN1 DCTN2 DCXR DDB1 DDOST DDRGK1 DDT DDX1 DDX10 DDX17 DDX18 DDX21 DDX23 DDX24 DDX27 DDX39B DDX3X DDX41 DDX42 DDX46 DDX47 DDX5 DDX50 DDX52 DDX54 DDX56 DDX6 DECR1 DEK DHTKD1 DHX15 DHX16 DHX30 DHX9 DIABLO DIDO1 DIS3 DKC1 DLD DLG1 DLST DNAJA1 DNAJA2 DNAJA3 DNAJB1 DNAJB11 DNAJC1 DNAJC10 DNAJC11 DNAJC13 DNAJC19 DNAJC3 DNAJC7 DNAJC9 DNASE2 DNM1L DNM2 DNMT1 DNPH1 DNTTIP2 DOCK7 DPM3 DPY30 DPYSL2 DSP DSTN DTYMK DUT DYNC1H1 DYNC1I2 DYNC1LI2 EARS2 EBNA1BP2 ECH1 ECHS1 ECI1 ECPAS EDC4 EEA1 EEF1B2 EEF1D EEF1E1 EFHD2 EFTUD2 EHD1 EHD4 EI24 EIF2A EIF2AK2 EIF2B4 EIF2S1 EIF2S2 EIF3A EIF3B EIF3D EIF3E EIF3F EIF3G EIF3H EIF3J EIF3K EIF3L EIF3M EIF4A1 EIF4A3 EIF4B EIF4E EIF4G1 EIF5 EIF5B EIF6 ELOB ELOC EMC1 EMC2 EMC6 EMC7 EMC8 EMD ENGASE ENY2 EPB41L2 EPHA2 EPN3 EPRS1 EPS15L1 ERBIN ERGIC1 ERGIC3 ERH ERLIN1 ERLIN2 ERMP1 ERO1A ERP29 ESF1 ESYT1 ESYT2 ETF1 ETFA ETHE1 EWSR1 EXD2 EXOSC1 EXOSC10 EXOSC2 EXOSC4 EXOSC5 EXOSC6 EXOSC7 EXOSC8 EXOSC9 EZR FAF2 FAHD1 FAM120A FAM162A FAM3C FARSA FARSB FASN FASTKD4 FASTKD5 FBL FBLL1 FDFT1 FDXR FEN1 FH FIP1L1 FIS1 FKBP2 FKBP3 FKBP4 FKBP9 FLAD1 FLII FLNB FLNC FLOT1 FLOT2 FMR1 FN1 FNDC3A FNDC3B FOXRED1 FRG1 FTSJ3 FUBP1 FUBP3 FUS FXN FXR1 FXR2 G3BP1 G3BP2 G6PD GAA GADD45GIP1 GALNT2 GANAB GAR1 GARS1 GART GATAD2A GATAD2B GATB GATC GBA1 GCDH GCN1 GET3 GFM1 GFM2 GFPT1 GGH GIPC1 GLE1 GLG1 GLO1 GLRX3 GLRX5 GLS GLUD1 GMPS GNA11 GNA13 GNAI2 GNAI3 GNB2 GNG12 GNL2 GNL3 GNS GOLGA2 GOLGA5 GOLGA7 GOLGB1 GOLM1 GOLM2 GOLPH3 GORASP2 GOT2 GPI GPS1 GPX8 GRB2 GRHPR GRSF1 GRWD1 GSN GSPT1 GSR GSS GSTK1 GTF2I GTF3C1 GTF3C3 GTF3C4 GTPBP4 GUK1 GYG1 HACD3 HACL2 HADH HADHA HADHB HAGH HARS1 HARS2 HCCS HCFC1 HDGFL2 HDHD3 HDHD5 HDLBP HEATR1 HEXB HGS HIBADH HIBCH HINT1 HINT2 HIP1R HK1 HM13 HMGB1 HMGB2 HMGB3 HMGCL HMGN1 HMOX2 HNRNPA0 HNRNPA2B1 HNRNPA3 HNRNPAB HNRNPC HNRNPD HNRNPDL HNRNPF HNRNPH1 HNRNPH2 HNRNPH3 HNRNPL HNRNPM HNRNPR HNRNPU HNRNPUL1 HNRNPUL2 HP1BP3 HS2ST1 HSD17B10 HSDL2 HSPA13 HSPA4 HSPA9 HSPBP1 HSPD1 HSPE1 HTRA2 HUWE1 HYOU1 IARS1 IARS2 IDH1 IDH2 IDH3B IDH3G IGF2BP2 IGF2BP3 IK IKBIP ILF3 IMMT IMP3 IMP4 IMPDH2 INF2 IPO4 IPO5 IPO7 IQGAP1 ISOC2 IST1 ISY1 ITGAV ITGB5 IWS1 JPT2 KARS1 KDM1A KDM2A KGD4 KHDRBS1 KHSRP KIDINS220 KIF5B KMT2A KPNA2 KPNA3 KPNA4 KPNB1 KRR1 KRT1 KRT10 KRT2 KRT8 KTN1 L2HGDH LACTB2 LAMC1 LAMP1 LAMP2 LAMTOR1 LAMTOR3 LAMTOR5 LAP3 LARP1 LARP4B LARP7 LARS1 LARS2 LAS1L LASP1 LBR LCLAT1 LDHA LEMD2 LEMD3 LETM1 LIG3 LIMA1 LIN7C LMAN1 LMAN2 LMNA LMNB1 LMNB2 LNPEP LNPK LONP1 LRPAP1 LRPPRC LRRC40 LRRC47 LRRC59 LRRC8A LRWD1 LSG1 LSM2 LSM3 LSM4 LSM6 LSM8 LSS LTA4H LUC7L3 LUZP1 LYAR LYPLA1 LYRM7 MACF1 MACROD1 MAD1L1 MAIP1 MAK16 MAN2B1 MANF MAP4 MAPK1 MAPRE1 MARCKSL1 MARS1 MAT2B MAVS MAX MCCC2 MCM2 MCM3 MCM4 MCM5 MCM6 MCM7 MCU MDH1 MDH2 ME2 MECR MED24 MESD METAP1 MFAP1 MFF MGME1 MIA2 MIA3 MIF MINPP1 MIPEP MIX23 MKI67 MLEC MMGT1 MMUT MOB4 MOGS MPHOSPH10 MPHOSPH8 MPST MRE11 MRGBP MRPL1 MRPL10 MRPL11 MRPL12 MRPL13 MRPL14 MRPL15 MRPL17 MRPL18 MRPL19 MRPL2 MRPL21 MRPL22 MRPL23 MRPL24 MRPL27 MRPL28 MRPL30 MRPL34 MRPL38 MRPL39 MRPL4 MRPL40 MRPL41 MRPL43 MRPL44 MRPL45 MRPL46 MRPL47 MRPL48 MRPL49 MRPL50 MRPL53 MRPL54 MRPL55 MRPL57 MRPL58 MRPL9 MRPS11 MRPS12 MRPS14 MRPS15 MRPS16 MRPS17 MRPS18A MRPS18B MRPS2 MRPS22 MRPS23 MRPS25 MRPS26 MRPS27 MRPS28 MRPS30 MRPS31 MRPS33 MRPS34 MRPS5 MRPS6 MRPS7 MRPS9 MRRF MRTO4 MSN MTA2 MTA3 MTCH2 MTDH MTHFD1 MTHFD1L MTHFD2 MTIF2 MTREX MTX1 MTX2 MYBBP1A MYCBP MYDGF MYH10 MYH9 MYL6 MYO1C MYOF NAA15 NACA NACC1 NAE1 NAMPT NANS NAP1L1 NAP1L4 NAPA NAPG NARS1 NASP NAT10 NAXE NCAPD2 NCAPH NCBP1 NCBP2 NCBP3 NCEH1 NCLN NCOA5 NCOR1 NCSTN NDRG3 NDUFA10 NDUFA12 NDUFA13 NDUFA2 NDUFA6 NDUFA7 NDUFA8 NDUFA9 NDUFAB1 NDUFAF2 NDUFAF3 NDUFAF4 NDUFAF7 NDUFB1 NDUFB10 NDUFB11 NDUFB3 NDUFB4 NDUFB5 NDUFB8 NDUFB9 NDUFS1 NDUFS2 NDUFS3 NDUFS4 NDUFS6 NDUFS7 NDUFS8 NDUFV1 NDUFV2 NECTIN2 NEDD8 NENF NFS1 NFU1 NFYC NGDN NHERF1 NHP2 NIFK NIP7 NIPSNAP1 NIPSNAP2 NIT2 NKRF NLN NME1 NME2 NNT NOC2L NOC3L NOL10 NOL11 NOL6 NOL7 NOLC1 NONO NOP14 NOP16 NOP2 NOP56 NOP58 NOP9 NOSIP NPEPPS NPLOC4 NPM3 NPTN NSA2 NSDHL NSF NSUN2 NUCB1 NUCB2 NUCLEOLIN NUDC NUDT21 NUDT5 NUMA1 NUMB NUP107 NUP133 NUP153 NUP155 NUP188 NUP205 NUP214 NUP35 NUP37 NUP43 NUP50 NUP54 NUP58 NUP62 NUP85 NUP88 NUP98 NUTF2 NXF1 OAT OCIAD1 OGDH OGT OLA1 OPA1 OSBPL8 OSTC OTUB1 OXA1L OXSR1 P3H1 P4HA1 P4HB PA2G4 PABPC1L PABPC4 PABPN1 PACSIN2 PAF1 PAFAH1B1 PAFAH1B2 PAFAH1B3 PAICS PAK2 PAM16 PARK7 PARP1 PCBD1 PCBP1 PCBP2 PCK2 PCMT1 PCNA PCNP PCYOX1 PDAP1 PDCD11 PDCD5 PDCD6 PDCD6IP PDE12 PDHA1 PDHB PDHX PDIA3 PDIA4 PDIA5 PDIA6 PDLIM7 PDP1 PDPR PDS5A PEBP1 PELP1 PES1 PEX14 PFDN1 PFDN2 PFDN5 PFDN6 PGAM5 PGD PGK1 PGLS PGM1 PGM3 PGRMC1 PGRMC2 PHB1 PHB2 PHF14 PHF5A PHF6 PI4K2A PICALM PIGK PIGS PITRM1 PLBD2 PLCB3 PLCH1 PLD3 PLEC PLIN3 PLOD1 PLOD3 PLPBP PLRG1 PML PMPCA PMPCB PNN PNO1 PNPLA6 PNPT1 POFUT1 POGZ POLDIP2 POLDIP3 POLR1A POLR1C POLR1D POLR1E POLR1G POLR2A POLR2B POLR2C POLR2E POLR2H POLR2I POLR2L PON2 POP1 POR PPA1 PPA2 PPAN PPHLN1 PPIB PPIE PPIF PPIG PPIH PPIL1 PPM1G PPP1CA PPP1CB PPP1CC PPP1R10 PPP1R12A PPP2R1A PPT1 PRDX3 PRDX4 PRDX6 PREB PRKAA1 PRKAR1A PRKAR2A PRKCSH PRKDC PRKRA PRORP PRP4K PRPF19 PRPF3 PRPF31 PRPF38A PRPF4 PRPF40A PRPF6 PRPF8 PSAT1 PSIP1 PSMA1 PSMA2 PSMA3 PSMA4 PSMA5 PSMA6 PSMB1 PSMB2 PSMB3 PSMB6 PSMB7 PSMC1 PSMC2 PSMC3 PSMC4 PSMC5 PSMC6 PSMD1 PSMD11 PSMD12 PSMD13 PSMD14 PSMD3 PSMD4 PSMD5 PSMD6 PSMD7 PSMD8 PSME1 PSME2 PSME3 PSPC1 PTBP1 PTBP3 PTCD3 PTGES2 PTGES3 PTMS PTPMT1 PTPN1 PTPRF PTRH2 PUF60 PUM3 PURA PURB PVR PWP1 PYCR2 PYGB QARS1 QKI QSOX2 RAB10 RAB11B RAB13 RAB14 RAB15 RAB18 RAB1A RAB21 RAB23 RAB27A RAB2A RAB33B RAB35 RAB5A RAB5B RAB5C RAB6A RAB7A RAB8A RAB8B RAB9A RABL3 RAC1 RACGAP1 RAD21 RAD23B RAD50 RAE1 RALA RALB RAN RANBP1 RANBP2 RANGAP1 RARS1 RAVER1 RBBP4 RBBP5 RBBP7 RBM10 RBM12B RBM14 RBM15 RBM15B RBM17 RBM19 RBM22 RBM25 RBM26 RBM28 RBM3 RBM34 RBM39 RBM4 RBM42 RBM6 RBM8A RBMX RBMXL1 RBX1 RCC1 RCC1L RCC2 RCL1 RCN1 RCN2 RDH11 RDH13 RDH14 RDX REEP5 REXO2 RFC2 RFC3 RFC4 RHOC RHOG RHOT1 RHOT2 RIC8A RIDA RIF1 RMDN1 RMDN3 RNF2 RNH1 RNMT RNPS1 RO60 RPA1 RPA2 RPA3 RPF2 RPL13 RPL14 RPL15 RPL17 RPL18 RPL22 RPL23 RPL27A RPL29 RPL31 RPL34 RPL35 RPL36 RPL38 RPL6 RPL7L1 RPN1 RPN2 RPRD1B RPRD2 RPS10 RPS13 RPS15A RPS19 RPS20 RPS26 RPS28 RPS29 RPS7 RPS9 RRAS RRAS2 RRBP1 RRP1 RRP12 RRP15 RRP1B RRP8 RRP9 RRS1 RSF1 RSL1D1 RTCB RTN3 RTN4 RTRAF RUVBL1 RUVBL2 S100A11 SACM1L SAE1 SAFB SAFB2 SAMM50 SAP18 SAP30BP SAR1A SARNP SARS2 SART1 SART3 SBDS SCAMP1 SCAMP2 SCAMP3 SCARB2 SCCPDH SCFD1 SCO1 SCPEP1 SCRIB SCRN1 SDF4 SDHA SDHB SEC13 SEC16A SEC22B SEC23A SEC24C SEC61B SEC61G SEC62 SEC63 SEH1L SEL1L SEPTIN2 SEPTIN7 SEPTIN8 SEPTIN9 SERBP1 SERPINB6 SERPINH1 SF1 SF3A1 SF3A2 SF3A3 SF3B1 SF3B2 SF3B3 SF3B4 SF3B6 SFN SFPQ SGTA SH3BGRL3 SHMT2 SIN3A SIPA1 SKIC8 SKP1 SLC12A2 SLC16A1 SLC1A5 SLC25A12 SLC25A13 SLC25A3 SLC25A6 SLC2A1 SLC35F6 SLC3A2 SLC4A7 SLMAP SLTM SMARCA5 SMARCB1 SMARCC1 SMARCC2 SMARCD2 SMARCE1 SMC1A SMC2 SMC3 SMC4 SMCHD1 SMIM20 SMNDC1 SMU1 SNAP23 SND1 SNRNP200 SNRNP40 SNRNP70 SNRPA SNRPA1 SNRPB2 SNRPC SNRPD1 SNRPD2 SNRPD3 SNRPE SNRPF SNTB2 SNU13 SNW1 SNX2 SNX3 SNX6 SOD2 SON SPCS2 SPCS3 SPOUT1 SPRYD4 SPTAN1 SPTBN1 SPTLC1 SQSTM1 SREK1 SRI SRP14 SRP54 SRP68 SRPRA SRPRB SRRM1 SRRM2 SRRT SRSF1 SRSF10 SRSF11 SRSF3 SRSF5 SRSF6 SRSF7 SRSF9 SSB SSR1 SSR3 SSR4 SSRP1 STAT1 STAU1 STIM1 STIP1 STMN1 STOML2 STRN STRN3 STT3A STT3B STUB1 STX12 STX16 STX4 STX5 STX7 STXBP3 SUB1 SUCLA2 SUCLG1 SUCLG2 SUGP2 SUGT1 SUMF2 SUN1 SUN2 SUPT16H SUPT4H1 SUPT5H SUPT6H SUPV3L1 SURF6 SYMPK SYNCRIP SYNE2 SYNJ2BP SYPL1 TACO1 TAF15 TAGLN2 TALDO1 TAPBP TARDBP TARS1 TARS2 TASOR TBCA TBCB TBL2 TBL3 TCERG1 TCOF1 TCP1 TECR TEX10 TEX264 TFAM TFG TFRC TGM3 TGOLN2 THOC1 THOC2 THOC3 THOC6 THRAP3 TIA1 TIAL1 TIMCC TIMM13 TIMM44 TIMM50 TIMM8B TIMM9 TIMMDC1 TJP1 TKT TLN1 TM9SF2 TM9SF3 TM9SF4 TMCO1 TMED1 TMED10 TMED4 TMED5 TMED7 TMED9 TMEM109 TMEM123 TMEM205 TMEM214 TMEM230 TMEM41B TMEM43 TMF1 TMOD3 TMPO TMTC3 TMX1 TMX2 TMX3 TMX4 TNPO1 TOLLIP TOM1 TOMM22 TOMM40 TOMM5 TOMM6 TOMM70 TOP1 TOP2A TOP2B TOR1A TOR1AIP2 TOX4 TPD52 TPD52L2 TPM1 TPM3 TPM4 TPP1 TPR TRA2A TRA2B TRABD TRAP1 TRAPPC3 TRIM25 TRIM28 TRIP11 TRIP12 TRMT10C TRMT112 TRUB1 TSFM TSG101 TSLIG3A TSN TSR1 TTC1 TTLL12 TTN TUBA4B TUBB6 TUFM TWF1 TWF2 TXNDC12 TXNL1 TXNRD1 U2AF2 U2SURP UBA1 UBA2 UBAP2L UBE2I UBE2M UBE2N UBE2V1 UBE4A UBL5 UBQLN1 UBR4 UBTF UBXN4 UFD1 UFL1 UGGT1 UGP2 UPF1 UQCC2 UQCRB UQCRC1 UQCRC2 UQCRFS1 UQCRQ USO1 USP10 USP14 USP39 USP5 USP7 UTP14A UTP15 UTP18 UTP3 UTP4 VAT1 VBP1 VCL VCP VDAC1 VDAC2 VDAC3 VIM VMA12 VPS35 VPS45 VRK1 VTA1 WARS1 WARS2 WASF2 WBP11 WDR1 WDR12 WDR18 WDR33 WDR36 WDR43 WDR46 WDR5 WDR74 WDR75 WDR82 WIZ WTAP XAB2 XPO1 XRCC1 XRCC5 XRN2 YARS1 YARS2 YBX3 YES1 YIPF4 YIPF5 YKT6 YLPM1 YME1L1 YWHAB YWHAG YWHAH YWHAZ ZC3H11A ZC3H14 ZC3H18 ZC3H4 ZC3HAV1 ZCCHC8 ZFPL1 ZFR ZMPSTE24 ZNF207 ZNF326 ZNF638 ZPR1 ZW10 ZYX
Column: CTM2-15-e70422-s012.xlsx-A_Protein_matrix-gene

Genes (55): ABHD11 AGRN AKAP12 ALDH7A1 AP1B1 APOE ATP6V1B2 BAIAP2 CALD1 CLIC4 COTL1 CSTB CTSB CTSC CTSD DARS2 DSP EHD4 EPHA2 FLNB GGH GNA13 GOLM1 GSN IGF2BP2 IGF2BP3 KRT1 KRT8 LAP3 LIMA1 LRRC8A LRWD1 LUZP1 LYAR MAN2B1 MCM2 MCM7 NAMPT NCEH1 NHERF1 NUP214 PLCH1 PSAT1 PTPRF RAB27A RFC4 RHOG SLC2A1 SOD2 SPTBN1 STMN1 TJP1 TPM1 TPP1 TUBA4B
Column: CTM2-15-e70422-s012.xlsx-B_Cell_features-gene

Paper: PMC12284440
